Paper: PMC10584688
Source: Rummagene, which extracts columns of genes from supplementary tables. Genes are given as human symbols even where the study used another organism, and not in the table's order.

Column: 41586_2023_6368_MOESM13_ESM.xlsx-Extended_Data_Fig_1h-Source_Data_Extended_Data_Figure_1h
Caption: **Source data**  Source Data Extended Data Fig. 1
Genes (7): GATA2, GATA3, GATA4, GATA6, SOX17, SOX2, TFAP2C

Column: 41586_2023_6368_MOESM14_ESM.xlsx-Extended_Data_Fig_2a-Source_Data_Extended_Data_Figure_2a
Caption: **Source data**  Source Data Extended Data Fig. 2
Genes (8): CD48, CER1, COL4A1, GATA4, GATA6, PDGFRA, SOX17, SOX2

Column: 41586_2023_6368_MOESM14_ESM.xlsx-Extended_Data_Fig_2b-Source_Data_Extended_Data_Figure_2b
Caption: **Source data**  Source Data Extended Data Fig. 2
Genes (8): GABRP, GATA2, GATA3, ISL1, KRT19, TACSTD2, TFAP2A, TFAP2C

Column: 41586_2023_6368_MOESM14_ESM.xlsx-Extended_Data_Fig_2d-Source_Data_Extended_Data_Figure_2d
Caption: **Source data**  Source Data Extended Data Fig. 2
Genes (8): EOMES, FOXA2, GATA4, GATA6, NANOG, OTX2, SOX17, SOX2

Column: 41586_2023_6368_MOESM5_ESM.xlsx-Supplementary_Table_3-Unnamed_18
Caption: assay for transposase-accessible chromatin with sequencing (ATAC-seq) at 4, 6 and 8 dpf (Fig. **3**)  Differential sequencing analyses between embryoid cell types. Differentially expressed transcripts, accessible motifs, and accessible peaks between L-EPI, AME, MESO, HYPO/VE and EXMC cells in human embryoids identified using Seurat and Signac. Differentially expressed genes and accessible regions were identified by Wilcox test and motifs were identified as those with average fold change of at least 0.5 between chromVAR z-scores
Genes (545): ALX3, ARGFX, ARNT2, ASCL1, ATF2, ATF4, ATF7, ATOH7, BACH1, BACH2, BARHL1, BARHL2, BARX1, BARX2, BATF, BATF3, BCL6, BCL6B, BHLHE22, BHLHE23, BHLHE40, BHLHE41, BSX, CDX1, CDX2, CDX4, CEBPA, CEBPB, CEBPD, CEBPE, CEBPG, CENPB, CLOCK, CREB1, CREB3L1, CTCF, CTCFL, CUX1, CUX2, DBP, DLX5, DLX6, DMRT3, DMRTA2, DMRTC2, DPRX, DRGX, DUX4, DUXA, E2F1, E2F2, E2F3, E2F4, E2F6, E2F7, E2F8, EBF1, EBF3, EGR1, EGR2, EGR3, EGR4, EHF, ELF1, ELF3, ELF4, ELF5, ELK3, EMX1, EMX2, EN1, EN2, EOMES, ERF, ERG, ESR1, ESR2, ESRRA, ESRRB, ESX1, ETS1, ETS2, ETV1, ETV2, ETV3, ETV4, ETV5, ETV6, EVX1, EVX2, FERD3L, FEV, FIGLA, FLI1, FOS, FOSL1, FOSL2, FOXA1, FOXA2, FOXA3, FOXB1, FOXC1, FOXC2, FOXD1, FOXD2, FOXE1, FOXF2, FOXG1, FOXH1, FOXI1, FOXK1, FOXK2, FOXL1, FOXN3, FOXO3, FOXO4, FOXO6, FOXP1, FOXP2, FOXP3, GABPA, GATA1, GATA2, GATA3, GATA4, GATA5, GATA6, GBX1, GBX2, GCM1, GCM2, GFI1, GLI2, GLI3, GLIS1, GLIS2, GLIS3, GMEB2, GRHL1, GRHL2, GSC, GSC2, GSX1, GSX2, HAND2, HES1, HES2, HES5, HES6, HES7, HESX1, HEY1, HEY2, HIC2, HIF1A, HINFP, HLF, HLTF, HMBOX1, HNF1A, HNF1B, HNF4A, HNF4G, HOXA1, HOXA10, HOXA13, HOXA2, HOXA4, HOXA5, HOXA6, HOXA7, HOXA9, HOXB13, HOXB2, HOXB3, HOXB4, HOXB5, HOXB6, HOXB7, HOXB8, HOXB9, HOXC10, HOXC11, HOXC12, HOXC13, HOXC4, HOXC8, HOXC9, HOXD10, HOXD11, HOXD12, HOXD13, HOXD3, HOXD4, HOXD8, HOXD9, HSF1, HSF2, HSF4, IKZF1, INSM1, IRF1, IRF2, IRF3, IRF4, IRF5, IRF6, IRF7, IRF8, IRF9, ISL2, ISX, JDP2, JUN, JUNB, JUND, KLF10, KLF11, KLF13, KLF14, KLF15, KLF16, KLF17, KLF2, KLF3, KLF4, KLF5, KLF6, KLF9, LBX1, LBX2, LEF1, LHX1, LHX2, LHX5, LHX6, LHX9, LIN54, LMX1A, LMX1B, MAF, MAFA, MAFF, MAFG, MAFK, MAX, MAZ, MEF2A, MEF2B, MEF2C, MEF2D, MEIS1, MEIS2, MEIS3, MEOX1, MEOX2, MGA, MITF, MIXL1, MLX, MLXIPL, MNT, MNX1, MSANTD3, MSC, MSGN1, MSX1, MSX2, MTF1, MXI1, MYB, MYBL2, MYC, MYCN, MYF5, MYOD1, MYOG, MZF1, NEUROD1, NEUROD2, NEUROG1, NEUROG2, NFAT5, NFATC1, NFATC2, NFATC3, NFATC4, NFE2, NFE2L1, NFIA, NFIB, NFIC, NFIL3, NFIX, NFKB1, NFKB2, NFYA, NFYB, NFYC, NHLH1, NHLH2, NKX2-2, NKX2-3, NKX2-5, NKX2-8, NKX6-1, NKX6-2, NKX6-3, NOTO, NR1D1, NR1D2, NR1H4, NR1I2, NR1I3, NR2C1, NR2C2, NR2F1, NR2F2, NR3C1, NR3C2, NR4A1, NR4A2, NR5A1, NR6A1, NRF1, OLIG1, OLIG2, OLIG3, ONECUT1, ONECUT2, ONECUT3, OSR1, OSR2, OTX1, OTX2, OVOL1, OVOL2, PAX1, PAX3, PAX4, PAX5, PAX6, PAX7, PAX9, PBX1, PBX2, PBX3, PDX1, PHOX2A, PHOX2B, PITX1, PITX2, PITX3, PKNOX1, PKNOX2, PLAG1, PLAGL2, POU1F1, POU2F1, POU2F2, POU2F3, POU3F1, POU3F2, POU3F3, POU3F4, POU4F1, POU4F2, POU4F3, POU5F1, POU5F1B, POU6F1, POU6F2, PPARD, PPARG, PRDM1, PROP1, PROX1, PRRX1, PRRX2, RARA, RAX, RAX2, RBPJ, REL, RELA, RELB, REST, RFX1, RFX2, RFX3, RFX4, RFX5, RFX7, RHOXF1, RORA, RORB, RORC, RREB1, RUNX1, RUNX2, RUNX3, RXRB, RXRG, SCRT1, SCRT2, SHOX, SIX1, SIX2, SMAD3, SMAD5, SNAI1, SNAI2, SNAI3, SOHLH2, SOX10, SOX12, SOX13, SOX14, SOX15, SOX18, SOX2, SOX21, SOX4, SOX8, SOX9, SP1, SP2, SP3, SP4, SP8, SP9, SPDEF, SPI1, SPIB, SPIC, SREBF1, SREBF2, SRF, SRY, STAT1, STAT3, TBP, TBR1, TBX1, TBX15, TBX18, TBX19, TBX2, TBX20, TBX21, TBX3, TBX4, TBX5, TBX6, TBXT, TCF3, TCF4, TCF7, TCF7L1, TCF7L2, TCFL5, TEAD1, TEAD2, TEAD3, TEAD4, TEF, TFAP2A, TFAP2B, TFAP2C, TFAP2E, TFAP4, TFCP2, TFDP1, TFE3, TFEB, TFEC, TGIF1, TGIF2, TGIF2LX, TGIF2LY, THAP1, THAP11, THRB, TLX2, TP53, TP63, TP73, TWIST1, UNCX, USF1, USF2, VAX1, VAX2, VDR, VENTX, VEZF1, VSX1, VSX2, YY1, YY2, ZBED1, ZBTB12, ZBTB14, ZBTB18, ZBTB32, ZBTB33, ZBTB6, ZBTB7A, ZBTB7B, ZBTB7C, ZEB1, ZFP42, ZFP57, ZIC1, ZIC3, ZIC4, ZIC5, ZKSCAN1, ZKSCAN5, ZNF135, ZNF136, ZNF140, ZNF143, ZNF148, ZNF16, ZNF24, ZNF263, ZNF274, ZNF282, ZNF317, ZNF341, ZNF354C, ZNF382, ZNF384, ZNF410, ZNF449, ZNF460, ZNF528, ZNF652, ZNF682, ZNF684, ZNF740, ZNF75D, ZSCAN29, ZSCAN4

Column: 41586_2023_6368_MOESM4_ESM.xlsx-Supplementary_Table_2-Unnamed_18
Caption: characterize RSeT human ES cells induced to express GATA6 and SOX17 or GATA3 and AP**2**  Differential sequencing analyses between cell lines. Differentially expressed transcripts, accessible motifs, and accessible peaks between wild-type, induced GATA6-SOX17 and induced GATA3-AP2γ cells identified using Seurat and Signac. Differentially expressed genes and accessible regions were identified by Wilcox test and motifs were identified as those with average fold change of at least 0.5 between chromVAR z-scores
Genes (483): ALX3, ARGFX, ARNT2, ASCL1, ATF2, ATF3, ATF4, ATF6, ATF7, BACH1, BACH2, BARX1, BARX2, BATF, BATF3, BCL6B, BHLHE23, BHLHE40, BHLHE41, BSX, CDX1, CDX2, CDX4, CEBPB, CEBPE, CEBPG, CREB1, CREB3, CREB3L4, CREM, CTCF, CTCFL, CUX1, CUX2, DLX5, DLX6, DMRT3, DMRTA2, DMRTC2, DRGX, DUX4, DUXA, E2F1, E2F2, E2F4, E2F6, E2F7, E2F8, EBF1, EBF3, EGR2, EHF, ELF1, ELF2, ELF3, ELF4, ELK1, ELK3, ELK4, EMX1, EMX2, EN1, EN2, EOMES, ERF, ERG, ESR1, ESR2, ESRRA, ESRRB, ESX1, ETS1, ETS2, ETV1, ETV2, ETV3, ETV4, ETV5, ETV6, EVX1, EVX2, FERD3L, FEV, FIGLA, FLI1, FOS, FOSL1, FOSL2, FOXA1, FOXA2, FOXA3, FOXB1, FOXC1, FOXC2, FOXD1, FOXD2, FOXE1, FOXF2, FOXG1, FOXH1, FOXI1, FOXK1, FOXK2, FOXL1, FOXN3, FOXO3, FOXO4, FOXO6, FOXP1, FOXP2, FOXP3, GABPA, GATA1, GATA2, GATA3, GATA4, GATA5, GATA6, GBX1, GBX2, GCM2, GLI2, GLI3, GLIS1, GLIS2, GLIS3, GMEB2, GRHL1, GRHL2, GSC, GSC2, GSX1, GSX2, HAND2, HES1, HES2, HES6, HESX1, HIC2, HINFP, HLF, HLTF, HMBOX1, HNF1A, HNF1B, HNF4A, HNF4G, HOXA1, HOXA10, HOXA2, HOXA4, HOXA5, HOXA6, HOXA7, HOXB13, HOXB2, HOXB3, HOXB4, HOXB5, HOXB6, HOXB7, HOXB8, HOXB9, HOXC10, HOXC11, HOXC12, HOXC13, HOXC4, HOXC8, HOXC9, HOXD10, HOXD11, HOXD12, HOXD13, HOXD3, HOXD4, HOXD8, HOXD9, HSF1, HSF2, HSF4, IKZF1, INSM1, IRF1, IRF2, IRF3, IRF6, IRF7, IRF8, IRF9, ISL2, ISX, JDP2, JUN, JUNB, JUND, KLF10, KLF11, KLF14, KLF15, KLF16, KLF17, KLF2, KLF3, KLF4, KLF5, KLF6, KLF9, LBX1, LBX2, LEF1, LHX1, LHX2, LHX5, LHX6, LHX9, LIN54, LMX1A, LMX1B, MAF, MAFA, MAFF, MAFG, MAFK, MAZ, MEF2A, MEF2B, MEF2C, MEF2D, MEIS1, MEIS2, MEIS3, MEOX1, MEOX2, MGA, MIXL1, MLX, MLXIPL, MNX1, MSX1, MSX2, MXI1, MYB, MYC, MYCN, MYF5, MYF6, MYOD1, MZF1, NEUROD1, NFAT5, NFATC4, NFE2, NFE2L1, NFIA, NFIB, NFIC, NFIL3, NFIX, NFKB1, NFKB2, NFYA, NFYC, NHLH2, NKX2-2, NKX2-3, NKX2-8, NKX6-1, NKX6-2, NKX6-3, NOTO, NR1D1, NR1D2, NR1H4, NR2C1, NR2C2, NR2F1, NR2F2, NR3C1, NR3C2, NR4A1, NR4A2, NR5A1, NR6A1, NRF1, NRL, OLIG1, ONECUT1, ONECUT2, ONECUT3, OSR1, OSR2, OTX2, OVOL1, OVOL2, PAX3, PAX4, PAX5, PAX6, PAX7, PBX1, PBX2, PBX3, PDX1, PHOX2A, PHOX2B, PITX1, PITX2, PITX3, PKNOX1, PKNOX2, PLAG1, PLAGL2, POU1F1, POU2F1, POU2F2, POU2F3, POU3F1, POU3F2, POU3F3, POU3F4, POU4F1, POU4F2, POU4F3, POU5F1, POU5F1B, POU6F1, POU6F2, PPARD, PPARG, PRDM1, PROP1, PROX1, PRRX1, PRRX2, RARA, RAX, RAX2, RBPJ, REL, RELA, RELB, REST, RFX1, RFX2, RFX3, RFX4, RFX5, RHOXF1, RORA, RORB, RORC, RREB1, RUNX1, RUNX2, RUNX3, RXRB, RXRG, SCRT2, SHOX, SIX1, SIX2, SMAD3, SMAD5, SNAI1, SNAI2, SNAI3, SOX10, SOX12, SOX13, SOX14, SOX15, SOX18, SOX2, SOX21, SOX4, SOX8, SOX9, SP1, SP2, SP3, SP4, SP8, SP9, SPDEF, SPI1, SPIB, SPIC, SREBF1, SREBF2, SRF, SRY, STAT3, TBP, TBR1, TBX1, TBX15, TBX18, TBX19, TBX2, TBX20, TBX21, TBX3, TBX4, TBX5, TBX6, TBXT, TCF3, TCF4, TCF7, TCF7L1, TCF7L2, TCFL5, TEAD1, TEAD2, TEAD3, TEAD4, TFAP2A, TFAP2B, TFAP2C, TFAP2E, TFCP2, TFDP1, TFE3, TFEB, TFEC, TGIF1, TGIF2, TGIF2LX, TGIF2LY, THAP1, THAP11, THRB, TLX2, TP53, TP63, TP73, TWIST1, UNCX, VAX1, VAX2, VDR, VENTX, VEZF1, VSX1, VSX2, XBP1, YY2, ZBED1, ZBTB12, ZBTB14, ZBTB26, ZBTB32, ZBTB33, ZBTB6, ZBTB7B, ZBTB7C, ZEB1, ZIC1, ZIC3, ZIC4, ZIC5, ZKSCAN5, ZNF135, ZNF136, ZNF143, ZNF148, ZNF16, ZNF24, ZNF263, ZNF282, ZNF317, ZNF341, ZNF384, ZNF449, ZNF460, ZNF528, ZNF652, ZNF682, ZNF684, ZNF740, ZNF75D, ZSCAN29
